Paper: PMC11754051
Gene lists read by software from the paper's tables and supplementary files (Rummagene). Names were converted to human gene symbols, whatever the organism studied; row order is not kept.

Column: fimmu-15-1513713.nxml-Table_2-Kinase
Genes (10): ATM, CDK5, CHKA, CSNK2A1, EGFR, INSR, PRKDC, PRKG1, PRRT2, SRC

Column: Table3.xlsx-Table_IV-Unnamed_2
Genes (15): ATP6V1G1, CCT4, CDCA7L, CNTN2, EFHD2, HYAL3, LTB, PTPRB, RNASEL, SPEN, STIP1, STXBP5, TAP1, TNK1, ZFYVE16
